Gene lists read by software from the paper's tables and supplementary files (Rummagene). Names were converted to human gene symbols, whatever the organism studied; row order is not kept.

Genes (6): ARL13B PKHD1 NPHP1 CC2D2A IFT140 TCTN2
Column: media-1.pdf-1-Gene

Paper: PMC11023651
